Source: Rummagene, which extracts columns of genes from supplementary tables. Genes are given as human symbols even where the study used another organism, and not in the table's order.

Genes (100): AASS, ADAM22, AKR1C2, AKR1C3, ALDOC, ARHGEF40, ARID5B, ATP10A, ATP8A1, C1orf116, C3, CA11, CAMK4, CDH1, CDH3, CLDN11, CLIC2, COLGALT2, CORO2B, CRISPLD1, CROT, DSC3, EFEMP1, EGF, ELAPOR2, EPHB3, EPOR, F2RL2, FAM167A, FAM43A, FBN1, FLRT2, FOS, FOXC1, FOXRED2, FZD1, GALNT3, GCNT3, GJA3, GNAO1, HHIPL2, ICAM1, IFI44, ILDR2, IRX3, KAZALD1, KIF26B, KRT7, KRT8, LAMC2, LIPH, LMX1B, MAL2, MAP2, MCOLN2, MEGF9, MERTK, MGLL, MUC1, NT5E, PADI2, PDGFD, PDLIM2, PELI2, PITPNM3, PLD1, PLEKHG1, PPM1K, PRUNE2, RAP1GAP, RHOU, RSPO3, RUNDC3B, S1PR5, SACK1A, SAMD5, SCNN1A, SDC2, SELENOP, SEMA7A, SESN3, SLC16A3, SLC25A40, SLC43A3, SPNS2, SPOCK2, SRI, ST14, SUSD2, TACSTD2, TAGLN, TAS1R3, TGFBR3, TGM2, TKTL1, TNFAIP3, TRANK1, TUBB2B, TXNIP, ZNF467
Column: crc-22-0427-s02.docx-5-Gene_Name
Caption: treated with estimated MTT IC50, IC50/2 for CONV-DTX and MTT IC50, IC50/2 for METRO-TOPO (**Supplementary Table S5**)  Supplementary Tables  Click here for additional data file

Genes (96): ACKR3, ADAM8, AKT3, ANGPTL2, APOBEC3G, ARMCX6, AXL, BMF, C1orf116, C5, CACNA1H, CCN1, CDK18, CEACAM5, CEBPB, CLSTN3, CNIH3, COL4A1, COL5A1, CP, CPNE2, CPVL, CREB3L1, CSF1, CYP2S1, DOK4, DPP4, DUSP10, EEF1A2, EMP2, ETNK2, FBXO32, FCGRT, FLNC, FRMD4A, FZD2, GDF15, GNAL, GOLGA8A, GRIN2D, ICAM1, IGFBP5, IL1B, IL27RA, INHBA, ITGB3, KCNG1, KIFC3, KREMEN1, KRT7, KRT81, L1CAM, LAMP3, LCN2, LDOC1, LY6E, MELTF, MYH15, NCK2, NRAS, NUP210, OAS2, PKIG, PLCXD3, PRAME, PTGES, PTGFR, RGS14, RTN4RL2, RUNX2, S100A2, S100A9, S100P, SCIN, SHH, SIRPB1, SLC1A3, SLC43A3, SLC44A2, SPINT1, SRPX, SYNPO, TGFB2, TGM2, TINAGL1, TMC6, TMED7-TICAM2, TNS4, TNXB, TSC22D3, TSPAN33, TTN, TUBB2B, TUBB4A, TYMP, WWC3
Column: crc-22-0427-s02.docx-6-Gene_Name
Caption: treated with estimated MTT IC50, IC50/2 for CONV-DTX and MTT IC50, IC50/2 for METRO-TOPO (**Supplementary Table S5**)  Supplementary Tables  Click here for additional data file

Genes (139): ACSL4, ADCY7, AFAP1, AHNAK2, AJM1, ANXA1, ANXA2, ARFGEF3, ARG2, ASPH, BDH1, BMAL2, BMP6, C1QL1, CAB39L, CACFD1, CAPG, CBS, CCDC80, CCDC88A, CD109, CD44, CD59, CDKN2B, CERK, CHST11, COTL1, CREB3L4, DENND3, DHRS13, DUSP5, DYRK3, EFHD2, ELK3, EMP1, EPB41L2, EPHA2, ERBB3, ESRP1, FHDC1, FLNA, FMNL2, FRMD6, FSCN1, FUT1, GPAT3, GPRC5A, HAS3, HEG1, HID1, HLA-A, HMGA1, HTRA1, IDH1, IER3, IKBIP, IQANK1, ITGA2, ITGA3, ITGB4, JCAD, KDELR3, KLHL5, LAMC2, LIF, LOXL2, MALL, MANSC1, MAOA, MCTP1, MET, MITF, MLKL, MSN, MSRB3, MTCL1, MXRA7, MYO6, MYOF, NABP1, NKX3-1, NT5E, NTN4, OPN3, PALM2AKAP2, PAM, PGM2L1, PHLDA1, PLA2G6, PLAUR, PLCD3, PLEKHA2, PLP2, PLPP1, POLR3G, PPL, PPP3CA, PRAF2, PTK2B, PTPN14, PYGL, RAB17, RBM47, RHOF, RHOU, RND3, RNF208, S100A6, SARM1, SBK1, SEMA7A, SERPINE2, SH3KBP1, SIGIRR, SLC16A3, SMAD3, SPART, STEAP1, STEAP2, STYK1, TBX3, TGFA, TGFBR2, TIMP2, TM7SF2, TMEM25, TNFRSF12A, TP53INP1, TRIP10, TSPAN5, TTLL11, VIM, WWTR1, ZNF185, ZNF385B, ZNF428, ZNF726, ZNF91, ZYX
Column: crc-22-0427-s02.docx-7-Gene_Expression_in_RNA_sequencing_mCRPC_NEPC_ARLow_vs_mCSPC_ARHigh_FDR_0_05_
Caption: treated with estimated MTT IC50, IC50/2 for CONV-DTX and MTT IC50, IC50/2 for METRO-TOPO (**Supplementary Table S5**)  Supplementary Tables  Click here for additional data file

Genes (568): ABCC2, ABCC3, ABI3BP, ABTB3, ACKR3, ACOX2, ACP3, ACSL4, ADA2, ADGRF1, AFF3, AGR2, AHNAK2, AIFM2, AKAP12, AKR1B1, AKT3, ALB, ALDH1A3, ALDH3B1, ALDH3B2, ALOX15, AMOTL2, ANKRD29, ANTXR2, ANXA1, ANXA10, ANXA2, ANXA3, APLN, APOBEC3C, APOL6, APP, AR, AREG, ARHGAP6, ARL4C, ARSD, ARSJ, ASPH, AVPI1, AXL, AZGP1, B3GNT3, B3GNT5, BCAR3, BCAT1, BHLHE40, BHLHE41, BMAL2, BMP4, BST2, C17orf67, C19orf33, C1QTNF1, C1orf21, C5orf46, CACNA1A, CACNB2, CAPN2, CASZ1, CAV1, CAV2, CAVIN1, CBLN2, CCDC28B, CCDC74A, CCDC88A, CCN1, CCN3, CD109, CD24, CD40, CD44, CD55, CD59, CD68, CD70, CD74, CDA, CDKN2B, CELF2, CEMIP, CFAP69, CGB2, CHRM3, CLCF1, CLDN1, CLIP4, CLMP, CMTM7, CNRIP1, COCH, COL6A2, COL9A3, COLEC12, COTL1, COXFA4L3, CPLX2, CPM, CRABP1, CRABP2, CREB3L1, CRIP2, CSAG3, CSF1, CT83, CTHRC1, CTSC, CXCL2, CXCL8, CYP1B1, DAB2, DBNDD2, DCBLD2, DDC, DENND3, DERL3, DKK1, DMKN, DNAH5, DNAH6, DNASE2B, DNTTIP1, DOCK10, DOCK11, DOCK8, DPF3, DPP4, DSC3, DUSP5, DUSP6, EDA, EDIL3, EFEMP1, EFNB1, EHD2, EHF, EIF4EBP3, ELAPOR1, EMP1, EMP3, EPAS1, EPHA2, EPHA3, EPHA7, EPPK1, EREG, ERRFI1, ETS1, ETV4, ETV5, F2R, FAM110B, FAM111B, FAM131B, FAM133A, FBN2, FBP1, FCGR2A, FCHO1, FGF2, FHL1, FHL2, FLNC, FMNL2, FOLH1, FOSL1, FRMD6, FSCN1, FST, FSTL1, FXYD3, FXYD5, G0S2, GADD45G, GALNT5, GALNT8, GAS2, GASK1B, GEM, GJB2, GPAT3, GPM6A, GPR153, GPR158, GPRC5A, GPRC5C, GPT, GPX2, GPX3, GRAMD1B, GRHL2, GRIN3A, GSTP1, GUCY1A1, GUCY1A2, HAS3, HBQ1, HERC3, HEY1, HGD, HGF, HHEX, HMGA1, HMGA2, HMGCS2, HOXA13, HOXC6, HPN, HSD17B2, HSD17B8, HSPB6, HSPG2, HTRA1, ICAM1, ID4, IER3, IFI16, IFI27, IFI44L, IFITM1, IGF2BP2, IGFBP2, IGFBP4, IGFBP5, IGFBP6, IL18, IL27RA, IL33R, INF2, INHBB, IRX3, ITGA1, ITGA3, ITGA6, ITGB4, ITPRIPL2, JAG1, JCAD, KCNK15, KCNN4, KCNQ3, KCTD12, KDELR3, KIF12, KIF1A, KIFC3, KITLG, KLHDC9, KLHL5, KLK1, KLK4, KRT19, KRT7, KRT75, KRT80, KRT81, KYNU, LAMA4, LAMB3, LAMC2, LCN2, LCP1, LGALS1, LGALS3, LGSN, LIF, LIN7A, LMO3, LMO7, LNP1, LPAR1, LRMDA, LRRN1, LTBP1, LURAP1L, LUZP2, LY6K, MAGEA2, MALL, MAML2, MAOA, MAP1LC3A, MAPK8IP2, MB, MB21D2, MDK, MEIS2, MET, MISP, MME, MMEL1, MMP1, MMP13, MMP14, MSMB, MSMP, MSN, MSRB3, MST1R, MT1G, MT1M, MUC1, MUC16, MUC3A, MUC5B, MX1, MXRA7, MYBPC1, MYEOV, MYL9, MYOF, NAALADL2, NAPSA, NAV2, NCAM2, NCEH1, NDRG2, NEFH, NEFL, NES, NETO1, NEXN, NFATC2, NKX3-1, NLGN1, NMB, NNMT, NOS3, NOSTRIN, NOX5, NPAS2, NPY, NPY1R, NR2F1, NR3C1, NR4A3, NRN1, NRP1, NRXN1, NT5E, NTN4, NXN, OAS2, OBSL1, OPN3, OSBPL10, OSMR, P2RY6, PALM2AKAP2, PAM, PAPSS2, PARP6, PCDH11Y, PDLIM1, PEG3, PGAM2, PGM5, PHF19, PHLDA1, PHLDB2, PKIA, PKP1, PLA2G4F, PLAG1, PLAT, PLAU, PLAUR, PLCD3, PLCE1, PLCXD3, PLD1, PLEK2, PLEKHH2, PLIN2, PLP2, PLPP1, PLPP3, PLSCR4, PLXDC2, PMP22, PNMA1, POFUT4, PON1, POPDC3, POTEF, POTEI, PPARG, PPFIA2, PPL, PPP1R18, PPP3CA, PRDM8, PRICKLE1, PRKACB, PRLR, PROCR, PROM2, PRR15L, PRSS3, PRSS8, PRUNE2, PSMB8, PTGES, PTP4A1, PTPN14, PTPRB, PTPRH, PXDN, PYGL, RAB25, RAB31, RAB34, RAB38, RAC2, RBMS1, RBP4, RDH10, REG4, RHOF, RIMS1, RINL, RLN1, RND3, RNF182, RNF212, RORC, RSPO3, RTL8B, RUNX1, S100A14, S100A16, S100A2, S100A4, S100A6, S100A9, SACK1A, SAMD4A, SCARA5, SCEL, SCG3, SCRN1, SCUBE2, SELENOP, SEMA3A, SEMA3D, SEMA4A, SEMA6A, SERPINA1, SERPINB5, SERPIND1, SERPINE2, SFTA2, SH3RF2, SH3TC2, SHD, SHISA3, SIDT1, SIRPA, SLAMF7, SLC16A3, SLC26A5, SLC30A4, SLC44A4, SLCO1B3, SLCO4A1, SLIT2, SLITRK6, SMIM3, SMOC1, SNTB1, SOWAHC, SP8, SPARC, SPART, SPINK1, SPOCD1, SPON2, SPRY4, SPTBN1, SPTSSB, SRGN, ST3GAL6, STEAP2, STEAP3, STEAP4, STING1, STRIP2, STXBP5L, SULF2, SV2A, SYCE3, SYNE1, SYNE4, SYNJ2, SYNPO, SYT1, TACSTD2, TBX3, TC2N, TENM4, TFCP2, TFF1, TFF2, TFF3, TFPI2, TG, TGFA, TGFB2, TGFBI, TGFBR2, TGM2, TIAM1, TIMP2, TM4SF1, TMC5, TMEFF2, TMEM125, TMEM156, TMEM215, TMEM255B, TMSB4X, TMT1A, TNFAIP2, TNFAIP3, TNS3, TNS4, TNXB, TOX2, TOX3, TPTE, TRIB2, TRIM58, TRIM9, TRIP10, TSPAN5, TTN, UBASH3B, UBE2L6, UCHL1, UGT2B15, UNC13A, UPP1, UTS2B, VCX3B, VEGFC, VGF, VIL1, VIM, VSIR, VSTM5, WDR72, WFDC2, WFDC3, WWTR1, ZBTB16, ZEB1, ZIC1, ZMYND12, ZNF385B, ZNF385D, ZNF655, ZNF682, ZNF727, ZNF736, ZNF737, ZYX
Column: crc-22-0427-s02.docx-7-Gene_Expression_in_Single_Cell_RNA_sequencing_mCRPC_NEPC_ARLow_vs_mCSPC_ARHigh_FDR_0_05_
Caption: treated with estimated MTT IC50, IC50/2 for CONV-DTX and MTT IC50, IC50/2 for METRO-TOPO (**Supplementary Table S5**)  Supplementary Tables  Click here for additional data file

Genes (70): ACSL4, AHNAK2, ANXA1, ANXA2, ASPH, BMAL2, CCDC88A, CD109, CD44, CD59, CDKN2B, COTL1, DENND3, DUSP5, EMP1, EPHA2, FMNL2, FRMD6, FSCN1, GPAT3, GPRC5A, HAS3, HMGA1, HTRA1, IER3, ITGA3, ITGB4, JCAD, KDELR3, KLHL5, LAMC2, LIF, MALL, MAOA, MET, MSN, MSRB3, MXRA7, MYOF, NKX3-1, NT5E, NTN4, OPN3, PAM, PHLDA1, PLAUR, PLCD3, PLP2, PLPP1, PPL, PPP3CA, PTPN14, PYGL, RHOF, RND3, S100A6, SERPINE2, SLC16A3, SPART, STEAP2, TBX3, TGFA, TGFBR2, TIMP2, TRIP10, TSPAN5, VIM, WWTR1, ZNF385B, ZYX
Column: crc-22-0427-s02.docx-7-Common_DEGs_among_RNA_sequencing_and_Single_Cell_RNA_sequencing_mCRPC_NEPC_ARLow_vs_mCSPC_ARHigh_FDR_0_05_
Caption: treated with estimated MTT IC50, IC50/2 for CONV-DTX and MTT IC50, IC50/2 for METRO-TOPO (**Supplementary Table S5**)  Supplementary Tables  Click here for additional data file

Genes (51): AHNAK2, ANXA2, ANXA3, ARSJ, CD109, CD55, CDKN2B, CLDN7, DCBLD2, DOCK11, EMP1, EPHA2, FRMD6, FSCN1, FXYD5, GPR153, GPRC5A, HAS3, ICAM1, IGFBP4, JCAD, KRT80, LAMB3, LAMC2, LOXL2, MET, MISP, MSN, MYOF, NAV2, NT5E, NTN4, PAM, PHLDA1, PLP2, PPARG, PPL, PYGL, RND3, RUNX1, S100A6, SERPINB5, SERPINE2, SLC16A3, TGFB1, TGFBR2, TMEM158, TNXB, UCHL1, VIM, VWA1
Column: crc-22-0427.pdf-2-GENE

Genes (42): AP1M2, ARSD, CAB39L, EPHB3, EPPK1, FGFR3, GABRB3, GATA2, GUCY1A1, HOXC6, IGFBP2, KIF1A, LRIG1, LRP3, MAOA, MAPK8IP2, MDK, MESP1, NAALADL2, NALF2, NKX3-1, PPFIBP2, PRUNE2, RAB11FIP4, RHOU, SARM1, SELENOP, SLC30A4, SLC37A1, SLC44A4, STEAP2, TBX3, TC2N, TM7SF2, TMC4, TMPRSS2, TP53INP1, TUB, VGF, ZNF385B, ZNF43, ZNF844
Column: crc-22-0427.pdf-3-EDA

Paper: PMC10355222
